Paper: PMC3526405
Source: Rummagene, which extracts columns of genes from supplementary tables. Genes are given as human symbols even where the study used another organism, and not in the table's order.

Column: 1476-9255-9-43.nxml--GeneSymbol
Caption: in inflammation was performed and revealed differential regulation of 34 genes (FC ≥ 2, **1**)  Selected genes involved in inflammation differentially regulated (FC ≥ 2) in THP-1 cells after dissolucytosis of gold compared to control THP-1 cellsCLEC5ALATVISALTBRMYST3CLEC4MIRF7FADS1IFI27CXCL12CD86CCL26OLR1MS4A1CLEC7ACTSEIGHDINHBATCF12EGR1CPLX2FEZ2FASLGLTBHLA-DOAETS1CTSSIL1F8IGSF6HLA-CC1QBCCRL1BCL11ADOCK2
Genes (32): BCL11A, C1QB, CCL26, CD86, CLEC4M, CLEC5A, CLEC7A, CPLX2, CTSE, CTSS, CXCL12, DOCK2, EGR1, ETS1, FADS1, FASLG, FEZ2, HLA-C, HLA-DOA, IFI27, IGSF6, IL36B, INHBA, IRF7, KAT6A, LAT, LTB, LTBR, MAVS, MS4A1, OLR1, TCF12
